Paper: PMC6413345
Gene lists read by software from the paper's tables and supplementary files (Rummagene). Names were converted to human gene symbols, whatever the organism studied; row order is not kept.

Column: main.nxml--Variables
Caption: low-score patients, we performed a complete mutational screening of 26 myeloid malignancies related genes (**Table 2**)  Association of lncRNA scores with genetic alterations in the training cohort.aMutated patientsFLT3/ITDFLT3/TKDNRASKRASPTPN11KITWTINPM1CEBPACEBPAdouble-mutationsRUNX1MLL/PTDASXL1IDH1IDH2TET2DNMT3ATP53GATA2Splicing geneSF3B1SRSF2U2AF1CohesinSTAG1STAG2SMC1ARAD21
Genes (14): ASXL1 RUNX1 KRAS PTPN11 TP53 DNMT3A KIT IDH1 NPM1 GATA2 IDH2 CEBPA NRAS TET2
